Paper: PMC1175026
Gene lists read by software from the paper's tables and supplementary files (Rummagene). Names were converted to human gene symbols, whatever the organism studied; row order is not kept.

Column: ar1732.nxml--Target
Caption: The nucleotide sequences of the oligonucleotide hybridization primers and probes are shown in Table **2**  Real-time PCR probes and details of primersGAPDHCollagen type ICollagen type IIAggrecanSOX9SOX6IL-1αIL-1βIL-1RaIL-1RIMMP-3MMP-9MMP-13ADAMTS-4ADAMTS-5
Genes (8): MMP3 IL6R SOX9 MMP9 MMP13 SOX6 ADAMTS5 GAPDH
